Gene lists read by software from the paper's tables and supplementary files (Rummagene). Names were converted to human gene symbols, whatever the organism studied; row order is not kept.

Genes (7): CIITA NLRC4 NLRP12 NLRP3 NLRP6 NOD1 NOD2
Column: fimmu-05-00317.nxml--NLR
Caption: of peptidoglycan present in the cell wall of Gram-positive and Gram-negative bacteria (5) (Table **1**)  NLR family members studied in IBDNOD1NOD2NLRP3NLRP6NLRP12NLRC4CIITA

Paper: PMC4090755
